Paper: PMC9035520
Gene lists read by software from the paper's tables and supplementary files (Rummagene). Names were converted to human gene symbols, whatever the organism studied; row order is not kept.

Column: fmolb-09-809509.nxml--Gene
Caption: As is shown in **Table 5**  Correlation between CCNA2 and the immune cell biomarkerp valueCD19CD79ACD8ACD8BCD4NOS2IRF5PTGS2CD163VSIG4MS4A4ACEACAM8ITGAMCCR7HLA-DPB1HLA-DQB1HLA-DRAHLA-DPA1CD1CNRP1ITGAX
Genes (21): CD163 CD8B VSIG4 CD4 ITGAX CD19 CEACAM8 NOS2 NRP1 MS4A4A ITGAM HLA-DPA1 CD79A CCR7 CD8A HLA-DQB1 HLA-DRA IRF5 HLA-DPB1 PTGS2 CD1C
